Paper: PMC12564917
Source: Rummagene, which extracts columns of genes from supplementary tables. Genes are given as human symbols even where the study used another organism, and not in the table's order.

Column: gels-11-00774.nxml-Table_1-Formulation; gels-11-00774.nxml-Table_2-Formulation; gels-11-00774.nxml-Table_4-Formulation
Genes (7): ATP5PF F2 F3 F5 F7 F8 F9
